Paper: PMC8901440
Gene lists read by software from the paper's tables and supplementary files (Rummagene). Names were converted to human gene symbols, whatever the organism studied; row order is not kept.

Column: mmc3.csv--8CLC_signature
Caption: activation associated factor TPRX1 (Madissoon et al., 2016; Maeso et al., 2016) (Figure 1F; **Table S2**)  Table S2. 8CLC signature. 8C-like cell gene expression signature based on single cell RNA-seq of 8CLCs compared to naive hESCs, related to Figures 1 and S1
Genes (641): TC2N ZFP28 STARD7 LMBR1L RMP64 ZNF738 PIM1 NXF1 BTRC POLDIP3 LPCAT3 ZNF669 MKRN1 EPHA7 C14orf119 RHPN2 AKAP8 CSKMT NAA30 RFPL2 TNFRSF25 PTP4A1 NGEF PLK3 CDKN2AIP TNPO2 RGMB DNAJA1 DHX34 CA2 CORO1A UBE3D EGLN3 TRIM49B UHMK1 JUNB BUD23 KLF13 ZBTB24 ZNF408 PROCA1 RGS2 PSAP CPHXL ISOC1 PRKAA1 KHDC4 RFPL1 CNST ZFYVE1 C4orf46 CERS5 OSR2 GADD45B SHF ZNF841 WDR41 ASCL2 ALPG RCOR3 ZNF595 PNN STC2 DDA1 PRPF18 PRAMEF5 SIN3A EIF4G3 TFB1M ZNHIT6 MORC4 ESRP1 CHCHD7 SNAPC3 MAEL ARL8B JPH3 PRPF39 S100A14 NOL6 PEG10 MFAP3L F2RL1 TRIM48 LDHA GASK1B DBR1 KHDC1L HLA-E RDH10 ALPP ID2 RSRP1 ZSCAN5B IER5 CBLL1 CYP2S1 RASD1 FGFR2 IL11 CPEB2 DGKH RESF1 PLEKHG5 CADM1 TIPIN ZNF682 S100A13 MBD3L5 MAP9 IER5L ZNF578 CHD2 THOC5 SNX5 KLF17 NOLC1 DLC1 SLC9A3 RCOR1 NPPC RPL10L SLC16A1 DNTTIP2 CDKN1C RIOK2 UBR1 SNUPN SNAPC1 MTX3 PRSS23 SLC2A3 SLC34A2 PTP4A3 NEFH TPPP ZFP62 NUSAP1 POLR1C DDX43 DNAJB1 SOCS3 NOL11 BPNT2 PYURF CCNE1 AQP3 CTSV PMAIP1 PLEKHA5 RIT2 MCL1 VCPKMT SENP5 POMZP3 BCAT1 KLF9 CDKN1A SOX15 RASL11A HIPK3 TRIM61 SIRT1 KHDC1 WDR47 SYT2 EXOSC2 REM1 ATP11A ANKRD37 CRIP2 SIAH1 SRSF8 MYL11 TRNT1 ZNF136 CHST2 NEFL SRSF5 WNT11 OR10G3 H3Y1 ATOSB TLE4 PIM3 MED26 TXNIP VMA12 CDC25B CLK1 HSPA1A GLUD1 B3GNT2 MED29 MFN1 HSPA1B CDC34 RRAD OTUD3 UCKL1 C3 DNAJB9 POLH FOS CCNA1 HYLS1 TRIM64B C21orf91 AEN PDRG1 UBE2C PRAMEF8 THEM4 SLC3A2 FUBP1 RYBP PRAMEF1 ANGEL1 CDC23 GTPBP4 GDF15 APOE SESN2 EIF5A2 CCNDBP1 MYCL GRPEL2 S100A16 RBBP6 TMEM185A LFNG KIAA1191 PRAMEF9 ARL4D ATF3 PRAMEF2 SLC8A2 SLC25A33 EIF4A2 ALPL MARS2 EXOSC10 HK2 SLC16A3 CPNE7 BATF3 KLHL15 AIRE PRELP HSPA2 CLP1 EBNA1BP2 SOCS4 LMNA GAL YPEL5 ZNF296 HBA2 DUXA ZNF878 SAP18 SMNDC1 FRG2C PSMC4 GRPEL1 MBD3L2B RNF38 SPSB1 UHRF2 TOR1B C5orf34 KCNK1 CYP1B1 MED31 EPC2 HAS2 MSX2 CALB1 FBXO33 SDCBP ZNF90 ZNF487 RFPL4B SC5D SUSD2 VGF H2BC9 SMOX PLK2 SNAI1 USP29 TAF7 KDM5A SLC5A3 ZNF675 PHLDA2 SGK1 TRIM43B C5orf24 SCN3B KRABD3 MCF2L MED19 CCND2 RLIM MLF1 ALYREF SLC30A1 GPR161 ZNF217 TLE1 ATP8B1 DPPA3 BICD1 OLFM1 IRX4 AVPI1 ZNHIT3 ZNF580 EPC1 FGFBP3 FERMT2 GTF2F1 NR2C1 NOAZFP ZFP42 LDB1 HAPSTR1 INSIG1 SERTAD1 NDFIP1 TIMP3 ATF5 SAMD8 FBXL12 DAB2 ATG9B TNFSF9 DNAJB4 NRARP DNAJC25 COX10 NPTX2 NPTX1 ART5 UAP1L1 PRAMEF6 EFCAB10 RNF145 RCL1 RNF19B RBM25 KLF3 CCSAP CST3 ZNF534 RFK ASMTL BTG1 NOM1 NAF1 PDLIM5 CNBD2 F3 OVOL1 ATG101 CXADR ETFA RBM33 ATG14 TPRX1 HNRNPF TERF2IP ZNF728 RMDN2 WNT2B RBM22 NFATC1 PDCL3 ZNF273 CCPG1 NFKBIB SPON2 SH3BP4 NSG1 PHOSPHO1 DTD1 LACC1 WDR45B NXN MFSD11 RAP2A ZNF143 EIF4A3 IRS2 ABCC5 ATP9B SLC16A6 FAM151A ZNF394 TRIM49 PRAMEF12 KPTN PNPLA8 FOXD3 EFNB2 TRIM60 TUBB2A NOL4L IMPDH1 ZFAND5 NPB SPHK1 MIDN LAMA4 ST3GAL1 CHI3L2 IER2 USP7 ARGFX ILF2 EPS15 FBXW7 DDIT3 AKAP17A RGS16 RAB6A U2AF2 TSPAN14 RPP25 LEUTX ZNF280A BBC3 HILPDA PFKFB3 TMEM64 HBA1 MIB2 SLC35E4 USP38 HMGB2 ZNF260 ZMAT3 ATG2A MBD3L2 TOLLIP PLK5 GADD45A SSH2 LARP1B API5 SLC68A1 TRIM49C INTS4 TXNL4B MYC GRM2 PYY NOPCHAP1 CHRNA5 SDE2 PABPN1 CBX4 TRIM51 HSPA5 MED6 FRAT2 FBXO5 FAM53C FAM222A CEP85L AK4 C19orf85 ELAVL3 TESK2 PPP1R15A ZNF263 TCF15 PRAMEF14 SCUBE2 IQCJ-SCHIP1 FOXR1 ZBTB5 ARHGAP5 TUT7 ARMH3 SLC1A6 TUBB4B HJV DUSP12 BASP1 CAVIN1 EFNA1 H2AC6 SIRAL2 H1-10 C8orf33 NIFK ZNF354A COX6B2 PNO1 EIF1AD HUS1 TVP23B PNRC2 RELT RAP1GDS1 CCNT1 BAMBI DDX3Y BTG2 TIAM2 KDM7A IFRD1 ZNF830 ZAR1 EIF5 GATA6 PRAMEF4 H2BC11 BSG FOXK1 RHOBTB1 CTH TFRC ZBTB11 RAB11FIP1 ODC1 AHCTF1 ANKHD1 MPP3 YPEL2 GPATCH3 ZFC3H1 H2AC25 GSC RRN3 BZW2 DYNLL2 REV3L MGAT1 CDC20 RFPL4AL1 IER3 ZNF639 BHMT SNAPC2 PPP4R3B NR4A2 L1CAM FRMD6 GRB10 BRAF IDI1 POU3F1 CTXN1 POM121 APOBEC3F BIK TRIM43 MBD3L3 CD9 ZNF426 RPUSD2 PCMT1 TFIP11 GTF2B PRAMEF13 IPO11 H2AZ1 ZSCAN4 FAM90A1 FAM193B NAMPT DDIT4 ENO1 AFMID PLXNB3 BRD2 BHLHE40 PUF60 TRMT11 SREK1 ZFAND2A TSPYL2 SERTAD3 PRAMEF11 AFAP1L1 JUND UBC UQCC4 STK32C CHAC1 ZNF679 CCK TOR1AIP2 TMEM229B SPTY2D1 IMP3 TIMM10B SLC9A1 ANKRD50 OAT PTGR1 SLC12A7 PITX1 ALG13 ID4 PLPP2 HEXIM1 AKAP12 LAMTOR3 SRPX TRIT1 NFYA TBCC CPLX1 CLEC11A BNIP3 C12orf76 NCBP2AS2 CASP3 TIGD7 NGDN SRPK3 SH3RF1 ZNF600 TGFB1 RFPL4A MFSD2A ERN1 PNP TRIM52 TFB2M ULK4 SLC6A8 GLUL CHGA INPP5F METRNL WDR3

Column: mmc2.csv--ZGA_markers
Caption: with the DUX4 overexpression studies to define a common set of human ZGA markers (**Table S1**)  Table S1. ZGA markers. Selected markers for zygotic genome activation based on human 8-cell embryo expression (Petropoulos et al., 2016) and DUX4 induction (Hendrickson et al., 2017; Jiang et al., 2020; Yao et al., 2014), related to Figures 1 and S1
Genes (21): PRAMEF1 RFPL4A KHDC1L PRAMEF2 RFPL4B RFPL2 TRIM49 MBD3L2 ZSCAN4 PRAMEF11 PRAMEF12 DUXA TRIM43 MBD3L3 LEUTX KDM4E SLC34A2 TRIM49B ZNF296 TRIM43B CCNA1

Column: mmc5.csv--Gene
Caption: Primers for qRT-PCRs, see **Table S4**  Table S4. Primer sequences for RT-qPCR, related to STAR Methods
Genes (6): TRIM43 ZSCAN4 TPRX1 SLC34A2 RPL19 LEUTX
